Paper: PMC11330133
Gene lists read by software from the paper's tables and supplementary files (Rummagene). Names were converted to human gene symbols, whatever the organism studied; row order is not kept.

Column: 40478_2024_Article_1839.nxml-Table_2-Gene
Genes (9): ARHGAP27 ARL17A ARL17B CRHR1 KANSL1 LRRC37A MAPT NSF PLEKHM1
